Paper: PMC9719130
Gene lists read by software from the paper's tables and supplementary files (Rummagene). Names were converted to human gene symbols, whatever the organism studied; row order is not kept.

Column: 13148_2022_1387_MOESM1_ESM.docx-2-Associated_gene
Caption: A total of 66 plasma specimens from 2**1**  Additional file 1: Supplementary results
Genes (29): HOXD8, ZNF454, WT1, TAL1, KCNA4, SALL1, TAFA2, CDO1, ZNF677, HOXA13, HOXA9, KCTD8, KCNJ3, PTPRU, RALYL, UNCX, SPOCK1, HOXC10, PCDH17, HAND2, ZNF565, MSRB3, TBX2, PAX8, ZNF578, POU3F3, SIM1, PCDH10, ZNF808
